Source: Rummagene, which extracts columns of genes from supplementary tables. Genes are given as human symbols even where the study used another organism, and not in the table's order.

Genes (27): AKT1, AKT2, APP, CREBBP, EGFR, ELAVL1, EP300, ESR1, GCK, HDAC4, HMGA1, HNF1A, HNF1B, HNF4A, IGF2BP2, IRS1, IRS2, MAPK8IP1, NEUROD1, NRF1, PCBD1, PPARG, SP1, SUMO2, TCF7L2, UBC, YWHAB
Column: 12864_2016_Article_2795.nxml--Protein
Caption: PDMG is used to calculate the relevance score for each protein in the T**2**  Top 27 rank-ordered T2D relevant proteinsPPARGHMGA1HNF4AIRS1HNF1AAKT2TCF7L2IGF2BP2MAPK8IP1IRS2NEUROD1UBCHNF1BEP300CREBBPESR1AKT1NRF1PCBD1SP1HDAC4YWHABEGFRGCKELAVL1APPSUMO2

Paper: PMC5001230
